Gene lists read by software from the paper's tables and supplementary files (Rummagene). Names were converted to human gene symbols, whatever the organism studied; row order is not kept.

Genes (5): PRELP QDPR TAFA4 SALL3 DDX18
Column: pone.0111715.s003.docx-0-RefSeq_genes_2
Caption: (10 SNPs) at a value of P<10−5 with the best model (Figure 3 and **Table S2**)  Stage 1 SNPs showing associations with diabetic retinopathy with P <10−5 using the best model. (DOCX)  Click here for additional data file

Genes (48): LMX1B RHOU KCNH1 GRB14 CDC42BPA SORCS3 HPCAL1 MGMT EFNA5 ABCC4 GTF2I VLDLR ARHGAP8 LRFN5 GPC5 TNFSF13B GRIN2B CDH13 ZEB1 MAPRE2 RBFOX1 TPK1 CD38 WSCD1 SYN3 TIAM2 SNRNP27 SOX9 COL5A3 SDK2 MGST2 HK2 LPIN1 RGS7BP GRIN3A CPNE4 CSMD1 PTPRM INPP5D ADGRE1 GABBR2 AK5 DACT1 ADGRA3 OPCML GDPD5 SHISA9 SOX10
Column: pone.0111715.s002.xlsx-DR_Pos_All_Filter_txt-Unnamed_7
Caption: a total of 249 SNPs were selected for stage 2by the following four criteria (**Table S1**)  SNPs selected from stage 1 genome-wide scan. DR: diabetic retinopathy, PDR: proliferative diabetic retinopathy, DME: diabetic macular edema.(XLSX)  Click here for additional data file

Paper: PMC4218806
